Source: Rummagene, which extracts columns of genes from supplementary tables. Genes are given as human symbols even where the study used another organism, and not in the table's order.

Genes (9): SLC30A1 SPATA2L SLC39A8 SLC39A4 SLC30A2 CA1 GALNT2 ABO PRLR
Column: pgen.1011928.s001.pdf-1-Mapped_Gene

Genes (14): ABO GALNT2 PDIK1L SLC39A4 PRLR RCBTB2 ITM2B TRIM63 RB1 DPEP1 SLC39A8 CHMP1A SLC30A2 SPATA33
Column: pgen.1011928.s003.xlsx-Sheet1-Gene; pgen.1011928.s003.xlsx-Sheet1-SYMBOL; pgen.1011928.s003.xlsx-Sheet1-HGNC_ID

Genes (6): ABO GALNT2 SLC30A2 SLC30A1 SLC39A4 SLC39A8
Column: pgen.1011928.s004.xlsx-Sheet1-Mapped_Gene

Genes (9): DRC4 RB1 FANCA SPATA2L CHMP1A SLC39A4 DPEP1 ABO SPATA33
Column: pgen.1011928.s004.xlsx-Sheet1-GTEXv8_gene_id; pgen.1011928.s004.xlsx-Sheet1-GTEXv8_gene_name

Genes (230): COLGALT1 BOC AMY1A L1CAM VEGFD SFRP1 CPB1 SEZ6L COL11A2 LCT MFAP2 FAS IAPP A4GALT TPSB2 PRSS27 FGFR3 WIF1 CRIPTO CTSE ATF6 SCARF2 LY75 OLFM1 IL6ST MPZ AMIGO2 LGMN NOTCH3 IFNGR2 NPTN KAZALD1 PTN FGFBP1 CARD9 PTH NTM IL7R SECTM1 TRIL ICAM4 COL6A2 JAG1 QPCTL ALPG SIRPA CD163 TFRC BMP6 IL27RA DPEP1 CD58 ATP1B2 CD300A AMY2B CHAD LGALS9 ST3GAL1 PLTP ICAM5 TIMD4 ASB9 ESM1 LY9 MAN1A2 PSAP DSC2 NBL1 CD14 CNTNAP2 CPQ MASP1 LRIG3 IL33R THBS2 FLT4 IGSF3 PRSS1 NTN4 OMD NAGPA EPHB2 PLXND1 MICB NPTX1 LILRB1 VEGFA EPHA4 KRTAP2-4 ENPP2 SELE IGLON5 POMGNT2 CSF1R NT5E MSR1 PRND CD5 FAM234B CD200 IBSP CBR3 IFNAR1 PIGR OPCML CD200R1 C1GALT1C1 APOL1 CEMIP2 IGF1R SELPLG RBP5 TPSAB1 GLIPR2 LRP8 PPY VPS4B PTPRD ADAM11 SYNCRIP CXCL6 THSD1 BSG CNTN2 UXS1 MAP2K4 B3GNT2 TFF1 NFASC ENG SORCS1 AGRN CD300C MATN3 SELP C1QL1 HIPK3 SEMA4D KIAA1549L MICA MATN4 AOC1 MANEA IL11RA TMEM132D ADGRE2 ISLR2 FAM174A BGN CLEC4G ACE DPEP2 ST3GAL6 PTGDS SPOCK2 PLXNB2 NQO1 APOA2 CNDP2 GDF5 SLITRK6 KDR SERPINB13 MUC16 RPS6KA1 CLSTN1 NPNT TPST2 DEFA5 DKK3 ACP5 BMPR2 CDH1 IL15RA CCT7 PRSS3 ASGR1 FSTL1 CD8A KREMEN1 FCN2 PAM FRZB PTK7 CA10 ENPP7 NDST1 GLTPD2 GAS1 ITIH5 KL ICAM1 POFUT3 GPN1 TCN2 UMOD FAM3B WBP1L POSTN ADGRF5 UBC GALNT13 ARF5 TXNDC15 TNFAIP6 MFAP4 LRRTM2 HPCAL1 LILRB4 MANSC1 PRSS22 CADM2 SIGLEC9 FGFR1 CLPS CSF1 BMP7 PLXNC1 LIFR LGALS8 SNX3 FAM20B IL3RA LEFTY2 NRCAM MET EFNB2 INSR EPHB4 TMEM132B
Column: pgen.1011928.s004.xlsx-Sheet1-Icelanders_pGWAS_Gene

Genes (223): TMEM132D BSG IAPP C1QL1 SIGLEC9 SEZ6L SELP CARD9 UXS1 SORCS1 LGMN ITIH5 BOC CSF1 GALNT13 SFRP1 EFNB2 ACE TXNDC15 PTN ISLR2 POFUT3 PTGDS MFAP2 FRZB LRIG3 ATF6 FAS TPST2 LIFR A4GALT ST3GAL1 DSC2 PRSS22 IL27RA LILRB1 HIPK3 MUC16 WBP1L EPHA4 CBR3 NPTN HPCAL1 CLPS CTSE NDST1 ASB9 MET SCARF2 TFF1 ENG CNDP2 JAG1 MASP1 IGF1R ICAM5 CLSTN1 PTPRD PPY NPNT SIRPA AMY2B KIAA1549L VEGFA MANSC1 ADGRE2 CSF1R ATP1B2 FLT4 FAM234B RBP5 IL7R APOL1 NFASC CXCL6 CD300A THSD1 CLEC4G CDH1 UBC SECTM1 B3GNT2 SELPLG TIMD4 BMP6 SERPINB13 ENPP2 NOTCH3 PRSS3 CPB1 FGFBP1 POSTN VPS4B COL6A2 DKK3 NPTX1 L1CAM AMIGO2 ENPP7 CEMIP2 TFRC DEFA5 ESM1 LGALS8 LRRTM2 QPCTL CA10 NT5E MATN3 LEFTY2 IFNAR1 SYNCRIP FAM3B FGFR1 PTK7 ICAM1 CRIPTO UMOD CD8A ASGR1 LRP8 CADM2 GPN1 CD14 ADGRF5 IBSP CCT7 WIF1 BGN CD58 MSR1 FGFR3 SPOCK2 APOA2 GLIPR2 GDF5 AOC1 EPHB4 GLTPD2 TNFAIP6 DPEP1 RPS6KA1 INSR KAZALD1 LCT OPCML KREMEN1 PRSS27 CNTNAP2 MATN4 MAN1A2 EPHB2 CD300C MANEA LY9 MFAP4 ST3GAL6 FSTL1 LILRB4 LGALS9 MPZ VEGFD ARF5 POMGNT2 C1GALT1C1 IL33R SNX3 PSAP CHAD BMPR2 LY75 TCN2 COLGALT1 CD5 IGSF3 PTH IGLON5 ACP5 BMP7 IL15RA NQO1 PAM DPEP2 KL NAGPA OLFM1 SELE OMD PIGR IL3RA PLTP KDR AGRN IFNGR2 ADAM11 PLXNC1 CBLIF ALPG CNTN2 NRCAM ICAM4 AMY1A FAM174A IL11RA PLXND1 CD200 CD163 FAM20B FCN2 TMEM132B TPSAB1 IL6ST PRND CD200R1 NTN4 CPQ THBS2 SLITRK6 NTM PLXNB2 MAP2K4 SEMA4D GAS1
Column: pgen.1011928.s004.xlsx-Sheet1-Icelanders_pGWAS_Ensembl_Gene_ID

Genes (6): TRIM63 SLC30A2 SPATA2L GALNT2 CHMP1A DPEP1
Column: pgen.1011928.s004.xlsx-Sheet1-Kidney_eQTL_gene_id; pgen.1011928.s004.xlsx-Sheet1-Kidney_eQTL_gene_name

Genes (611): FCN2 LTA4H ZP3 TNFRSF6B IGFBP6 DCN CA4 PLXDC2 TCN1 PDCD1LG2 VEGFD IGDCC4 ROBO2 PRG2 PODXL2 CKAP4 CXCL11 CD6 SCARF1 CSF1R BMP6 SPRR3 PROC TIMP4 PTPRF ADGRE5 PM20D1 FUCA1 CPB1 NPDC1 TNFRSF1B OMD ALPI CD80 FCGR2B MLN PSMD1 CEMIP2 CEACAM21 SPON1 BSG BTN2A1 IGFBP4 QPCT KEL SEMA7A THY1 REG1B SEZ6L CD48 MCAM SEL1L NPTXR CLSTN2 TNFRSF1A ST3GAL1 CD163 NOTCH1 CREG1 WIF1 PTH NELL2 ADAM9 IL15RA MANSC1 TIMD4 MMP1 TNN CFB IL17D CNTN2 PTX3 ST6GAL1 TNFSF13B HSPG2 CRIPTO SCT PRSS22 ACP5 SRPX B4GALT1 IGFBP7 ICAM2 CXCL9 PLA2G10 OSCAR C1orf56 CSF3R ANGPTL7 PCDH1 ADAMTSL4 CD46 EFNA4 CDH2 GFRAL CLEC14A ADGRG1 NHERF2 FAM3B INHBB HGF ADAMTS15 LRP1 CNTNAP2 LECT2 GALNT5 CLEC4G MET CSTB IL7R TNFRSF14 BPIFA2 HS6ST1 EGFL7 MFAP5 PTN PRSS27 HEPACAM2 EFNB2 CTRB1 CLPS GUCA2A UMOD TNFSF12 SCARA5 OPTC LIPF SIRPA HAVCR1 PECAM1 TCN2 SPINT1 LTBR SPP1 PODXL GCG HMOX1 IL6ST ADGRE2 FLT1 CD300A FGF23 CD300C MSR1 LAMP3 PDGFRA ICAM1 DCBLD2 LGMN IL22RA1 PYY PDGFRB CD274 TGFB1 FSTL1 PRSS53 CLEC3B ADAMTS8 CD22 TNC CTSF LYPD3 TYRO3 NELL1 SCGB1A1 IL32 LGALS4 PIK3IP1 HMCN2 CST3 DPT PSCA IL3RA NAGK ERBB4 FABP2 VSIR APOBR EFEMP1 DPEP1 FCGR2A PLXNB2 SIGLEC10 TFPI2 ENTPD5 CPE SELPLG SPARCL1 LDLR PGA4 ANPEP INPP5J CALCOCO2 PCDH17 DIPK2B FUT1 GRIK2 ADGRE1 PLA2G15 CLEC5A SLC39A5 IL19 TPSAB1 FGFR4 BCL2L11 CEACAM1 ITGB1 CLMP ROBO1 AXL SCGN AKAP12 ADGRG2 FLT4 SCARB2 CD1C EPCAM HS6ST2 B4GAT1 TNFRSF19 GPHA2 CCL28 ANGPT2 DSC2 F3 ISM1 DPP10 ACVRL1 ADAMTS13 LAYN NCS1 TMPRSS15 TNFSF10 ECE1 ANGPTL2 SDC1 CSF1 IL15 TNFSF8 INSR SCARF2 CD58 ADAM22 SLITRK6 NAGPA VSIG10 ITGAM CCN3 CDON REG1A B3GNT7 SLIT2 IL6R TREH CRIM1 CHGA PTPRC MATN3 APOC1 CHRDL1 REN CGREF1 LILRB1 TFF3 CLSTN1 NTRK2 PILRB PILRA LILRA2 ICAM4 SLAMF8 ICOSLG S100A13 ADA2 RGMA KLK15 VASN CCN4 DKKL1 SCN4B NRCAM GDNF NOTCH3 CCDC80 SEMA4C ACHE PRSS2 CBLIF FAS FRZB LTBP2 LILRB4 MATN2 AOC3 TNFRSF17 SIRPB1 TLR3 DMP1 ULBP2 ITGB6 PTPRH RBP5 ERMAP PCDH12 NECTIN1 EFHD1 CPA4 DPP6 NECTIN2 C4BPB TGOLN2 DLL1 CPXM2 CCL14 ITGBL1 FSTL3 LRRN1 CRISP3 SEMA4D PTPRK CDH5 CD59 BMP4 MILR1 MEGF9 COCH GOT1 ISLR2 HEPH NCR1 AGRN LGALS1 DKK4 GIP CFHR4 NRP2 AHNAK CTSE BAG3 SELL TEK DPEP2 GALNT3 VSNL1 CCL15 FCGR3B ITGA6 PTPRZ1 F2R ROR1 KLK12 TNFRSF12A PGLYRP1 CEACAM5 SFTPD CDH1 GHR THSD1 CD8A CD79B GSN SPINT2 NT5E GIPC2 CFHR5 FOLR2 GPA33 PRCP ANGPTL1 IL7 MYOC LEFTY2 VCAN TG VSIG4 CD93 LGALS9 CX3CL1 LTA RNASET2 LIFR CHMP1A PPY ICAM5 TLR4 L1CAM SOST S100A14 HYAL1 ESM1 MFAP4 HEG1 CDH17 CCL23 LEPR BST1 KITLG ITGA11 CXADR LGALS8 LCN2 PTPRS LYPD8 LAMB1 KLK14 CD36 TACSTD2 GAS6 LAG3 NPTX2 FOLR3 CD302 EPHA4 CTSS CANT1 GFRA2 NPTX1 LRPAP1 IDS UXS1 RELB PRAP1 FGF19 NTRK3 PEAR1 FGFR2 ELN IL18BP TPK1 NME3 STC1 FCRL1 RARRES1 CST7 MDK SEMA3F MELTF LRRC25 DNPEP GALNT7 PI3 GALNT10 LRP11 GOLM2 PTPRM AMBP THBD SOD2 SPINK5 SCG2 AMY2A NOS3 DSG4 SELE SFRP4 LGALS3 HAVCR2 GDF15 ALPP CCL25 COL1A1 THBS4 HS3ST3B1 FOLR1 IFNAR1 CD5L TLR1 SIGLEC8 BCAM AREG CD74 ACAN CD300LG IL18R1 CCL3 PLAUR ACE CLEC10A CPA2 PRTN3 HRC CD300E DSG2 AMIGO2 SOD3 CXCL13 KAZALD1 SMAD5 CD72 KRT19 LRRC37A2 TSPAN1 MEGF10 CTSZ ERP44 COL6A3 RETN CXCL17 PLTP FBLN2 CHGB PRTG SIGLEC5 SPESP1 SSC5D ITGB2 SFRP1 CTSV SORT1 SCPEP1 CTSL SLITRK1 CD34 AMY2B CTHRC1 CD86 TNFRSF4 GSR ATP6AP2 DSG3 GPNMB DDR1 MARCO NFASC APOA2 TNFSF13 CD207 IGF2R IL6 LY9 TCTN3 TNFRSF21 CNTN4 ADGRB3 PAPPA ACY3 SIGLEC1 IL4R CEACAM6 PTH1R LILRA6 CCL11 MAMDC2 CPQ CRELD1 CD55 TGFBR2 PRND TIE1 ENTPD6 CHAD SIGLEC6 LY75 DCTPP1 ENG EPHA2 GZMB GFRA3 CD101 CRTAM AHSG ROBO4 TFRC CD28 IL33R ICAM3 RECK IL2RA TOP1 CRNN SELP ITGB7 HYOU1 EGFLAM LCP1 CA12 VAMP5 CES2 LAMP1 CEACAM20 CPVL IL10RB SLITRK2 CD200R1 LILRB2 NCR3LG1 VIT IGF1R DNER ASGR1 CLSTN3 MUC13 RSPO3 ADIPOQ ADM SIGLEC9 TNFRSF10A DKK3 VWC2 CD14 KDR TNFRSF11A CLUL1 SLC51B GRN KLRB1 MERTK TNFRSF13C STAB2 EPHB4 ATRAID
Column: pgen.1011928.s004.xlsx-Sheet1-UKB_PPP_EUR_Assay

Genes (620): PTH B3GNT7 CRISP3 VAMP5 EPHB4 HEPACAM2 CRELD1 AKAP12 CDH5 F2R CD59 LRP1 IL6R ELN CD86 CD22 CD36 PIK3IP1 CHGA RBP5 PTH1R IL18R1 TLR1 MEGF9 PTPRC CSF1R EPCAM CTSZ GFRA2 GUCA2A IDS LAMP1 CCL14 S100A13 CD28 CD72 KDR PTPRF NELL1 CCL11 TNFRSF12A LEPR ROBO4 CES2 ULBP2 ENTPD5 PTX3 MANSC1 SIRPA CCN3 RECK PLXDC2 TNFRSF11A IL32 CLEC5A LGALS4 HS6ST1 CRIM1 SIRPB1 MSR1 RNASET2 CD58 SCPEP1 FBLN2 DCBLD2 FOLR3 TNFRSF21 LCN2 TLR4 IL18BP DSG2 LAMB1 B4GAT1 SLITRK6 NAGK FLT4 CEACAM5 TNC SRPX PLAUR SIGLEC10 ICAM5 SCGB1A1 CEMIP2 IGFBP7 LTA RARRES1 B4GALT1 EFEMP1 ITGB7 FRZB ERMAP ZP3 LAMP3 CDH1 CDH17 TGFBR2 INPP5J CFHR4 CD55 LDLR SCN4B GDNF PODXL ITGA11 TNFRSF4 ADAM9 FCGR3B PLA2G15 ANGPTL2 PRCP ENTPD6 MICB CHRDL1 LRRC25 SDC1 CD300C SCARB2 LILRB1 CCL3 TNFRSF10A IL6 LILRB4 GPNMB SEMA3F ICOSLG CX3CL1 ERBB4 CD300A CD93 CLEC4G TACSTD2 DPEP2 BPIFA2 AMY1A PYY CD74 SIGLEC9 THBD GPA33 PGA4 FCN2 ENG CD207 LAG3 CKAP4 ITGAM CEACAM6 TNFRSF1B VWC2 LGALS1 CD300E AOC3 IGFBP6 ADAMTSL4 FOLR1 GALNT7 FLT1 CCL23 NCS1 MATN3 NAGPA SOST EGFL7 SSC5D FUCA1 MUC13 CEACAM20 ADGRG1 ERP44 CANT1 WIF1 SFRP4 PDGFRA LGMN PRSS22 IGF2R MLN SELL FGF23 TCTN3 VIT PRSS2 PRTG TREH NCR3LG1 TFPI2 SEZ6L CD8A HMCN2 THY1 DSG3 OMD CLSTN3 PRSS53 L1CAM CPVL ICAM1 ATP6AP2 ACE CTSE LGALS9 CST3 NME3 PLA2G10 IL3RA PCDH17 KLRB1 PEAR1 NECTIN2 IL4R ADAM22 FCRL1 CXCL13 GOLM2 FUT1 TNFSF12 ICAM4 KLK14 LRPAP1 PCDH1 SIGLEC6 LGALS8 CREG1 BMP6 MAMDC2 AMY1C GFRAL ANGPTL7 AMY1B PGLYRP1 MDK FGFR4 CRIPTO NRCAM BAG3 LRP11 AMY2B MMP1 KLK12 ITGA6 DSC2 LIPF SIGLEC5 SOD3 GSR CSF1 ICAM2 VSNL1 TSPAN1 KAZALD1 TG CXCL11 IL15 F3 AGRN HYAL1 APOA2 LRRC37A2 CCDC80 TNFSF10 DDR1 APOBR BSG LAYN EFHD1 ADM IFNAR1 CGREF1 FCGR2B SLC39A5 TNFSF13 CNTNAP2 HAVCR2 KEL HGF DPP6 CD14 MARCO CD101 PECAM1 GALNT10 CD274 DPEP1 GIP KITLG PILRA LIFR CD34 ADA2 PTPRH GRN LILRB2 TNN ATRAID IL19 GALNT3 TIMD4 CRTAM ANGPTL1 CA12 BCAM PLTP SCARA5 PTPRM CBLIF ANGPT2 CFHR5 CTHRC1 FGF19 TNFSF13B LTA4H PPY CA4 AHSG NOTCH3 IL7R HAVCR1 GALNT5 TNFRSF1A CLSTN1 CLEC14A DPP10 TLR3 C1orf56 ROBO1 ST3GAL1 LTBR NT5E CLUL1 CD163 SPARCL1 DPT CHAD IL6ST SFRP1 TEK VCAN HYOU1 CALCOCO2 NTRK3 CNTN2 TNFRSF14 CTRB1 DSG4 ITGB6 DMP1 SPON1 RGMA FSTL1 CD46 GDF15 AMIGO2 PROC CCL25 ANPEP INSR ACHE FOLR2 DLL1 PAPPA GHR TPSAB1 PILRB SEMA7A VSIG4 ADGRE1 DEFA1B ACVRL1 QPCT OPTC FSTL3 PM20D1 EFNB2 ADGRE2 RETN S100A14 SIGLEC1 DKK3 MCAM PTPRS LYPD3 GRIK2 APOC1 ST6GAL1 LGALS3 MICA MELTF VASN ADIPOQ IL2RA GCG PRG2 SLAMF8 CD80 FGFR2 KLK15 ACP5 ADAMTS13 THSD1 IGDCC4 CCL28 CPA4 AMY2A SPINT1 ALPI TIE1 ICAM3 DKK4 ITGBL1 HMOX1 ACAN CTSS LILRA6 FABP2 SLITRK2 GZMB MET NPDC1 C4BPB CHGB HS3ST3B1 ADGRE5 MYOC SEMA4D TYRO3 NECTIN1 UMOD LY9 NRP2 PCDH12 CSF3R SLITRK1 ITGB1 NOS3 PRAP1 SCT PLXNB2 LEFTY2 HEG1 CD5L SLC51B AXL SPP1 GOT1 HEPH FAS CDON ADGRG2 BTN2A1 EPHA4 IL33R FUT3 RELB INHBB DEFA1 IL17D ITGB2 SEL1L TNFRSF19 CRNN KRT19 HS6ST2 COL1A1 TNFRSF17 AREG THBS4 LECT2 PODXL2 TFRC IL10RB OSCAR ASGR1 CLEC3B CLPS SCARF1 SEMA4C TIMP4 PRND ECE1 SMAD5 FAM3B DCTPP1 CLEC10A CCN4 ALPP CNTN4 TOP1 SCG2 PTN SOD2 GIPC2 DKKL1 EGFLAM NOTCH1 MATN2 SPINK5 ADAMTS15 SELP IGF1R LY75 NPTXR ADAMTS8 COL6A3 TNFSF8 TFF3 SCARF2 SIGLEC8 NELL2 TNFRSF6B IL15RA FCGR2A GAS6 SPESP1 BMP4 VSIR CD302 SORT1 TCN1 SLIT2 VSIG10 PTPRK FUT5 CD79B NHERF2 CPA2 ISLR2 CD48 VEGFD CD6 MERTK SELPLG ROR1 CPE ACY3 SELE CLMP DNER CTSV PI3 UXS1 PDGFRB ESM1 TGOLN2 CCL15 SPRR3 HSPG2 TNFRSF13C TPK1 SCGN IL22RA1 BCL2L11 LRRN1 NTRK2 CFB SFTPD MILR1 EPHA2 CLSTN2 PSMD1 MEGF10 ISM1 CXCL17 NPTX2 CSTB ADGRB3 REG1A CPQ MFAP5 EFNA4 PDCD1LG2 GSN IGFBP4 SPINT2 CD1C CTSL CHMP1A CEACAM1 IL7 REN REG1B CEACAM21 LYPD8 DCN TCN2 GFRA3 CPB1 CXADR TMPRSS15 PSCA PRSS27 PRTN3 NPTX1 CD300LG ROBO2 NFASC CDH2 DIPK2B CST7 GPHA2 LILRA2 CD200R1 CXCL9 STC1 LTBP2 TGFB1 DNPEP CTSF BST1 NCR1 MFAP4 CPXM2 LCP1 STAB2 HRC RSPO3 PTPRZ1 COCH AMBP AHNAK
Column: pgen.1011928.s004.xlsx-Sheet1-UKB_PPP_EUR_HGNC_symbol

Genes (618): CRISP3 CD36 THSD1 CNTN2 CD302 NPTX2 ICOSLG RELB CEACAM5 IL19 GFRAL PECAM1 CCL28 OSCAR CREG1 AMY2B IL7 ITGB1 ADAM22 GSN MUC13 ANGPT2 SELE REG1A SPINK5 DNER PTPRF ANPEP TNFRSF1B TNFRSF19 MET FCGR2B DMP1 NRP2 TCN1 PDGFRA MDK CFHR4 ANGPTL1 TNFSF12 AMY1A OMD CLMP VEGFD CD93 CTSV KLK15 SLITRK2 TNFRSF21 BPIFA2 CLEC10A PLA2G10 VASN DDR1 LAMP3 NCR3LG1 HMCN2 PROC CLEC4G UMOD CD48 PRTG SCN4B PRSS2 IL6R LYPD8 NOTCH1 BCL2L11 PILRA TNFRSF14 CD14 C1orf56 CD207 PILRB TMPRSS15 CNTNAP2 SIRPB1 KLK12 CRELD1 CFHR5 HS3ST3B1 FSTL3 MICA TNFSF10 ROBO2 TNN PTPRK SORT1 ADAMTSL4 SIGLEC9 LILRB2 CEACAM6 CD22 QPCT TREH PTPRH ICAM4 ICAM1 PRG2 LTA KAZALD1 PGA4 LGMN CSF1R CLSTN1 DEFA1B THBD CLEC3B SFRP4 B4GALT1 SFRP1 LTBR ISM1 DLL1 TNC FBLN2 CCL11 MERTK SPP1 CD58 ISLR2 VSIG4 TNFRSF10A SCT FLT4 VSNL1 SLITRK1 TIMD4 CANT1 PODXL2 LEFTY2 LY9 RECK DPEP2 SIGLEC8 LRRN1 THBS4 CD6 CHRDL1 CLUL1 SPINT1 FCN2 NELL2 FLT1 CTSF FAS ST3GAL1 ADGRE5 EPHA4 IGFBP7 GALNT10 SIRPA CST3 GALNT5 CLPS IL15 SPARCL1 CTSS HGF DEFA1 CRIM1 FCRL1 SIGLEC1 LILRB4 DSG2 CPA4 CX3CL1 AHNAK SPRR3 IL4R SEMA3F CD34 PTPRS GPHA2 DIPK2B HS6ST1 NRCAM NTRK2 TNFRSF12A PM20D1 FCGR3B TFF3 AREG DPEP1 ANGPTL7 ESM1 CD72 TLR3 BAG3 SOD3 ATRAID RGMA PCDH12 CPQ ECE1 SPESP1 ITGAM PRND RETN CGREF1 TCTN3 CCL15 PODXL TFPI2 FUT1 LGALS3 ICAM5 MATN3 ITGA6 IGF1R PTH TNFSF13B ZP3 LRRC37A2 CCL23 CXCL17 NOTCH3 MILR1 TYRO3 LTBP2 GHR ENTPD5 S100A13 TIE1 PRSS27 ADAMTS8 MICB GALNT3 CPXM2 ACP5 CRTAM NPDC1 PEAR1 KRT19 IGDCC4 DSG4 KDR SCG2 RNASET2 EGFLAM CDH2 CLSTN3 GRIK2 IL18BP DCBLD2 SELL CSTB CSF3R TGOLN2 TACSTD2 EPHA2 PTH1R RSPO3 APOA2 REG1B MATN2 VWC2 ERP44 IL10RB FOLR1 CHAD GSR PTPRM ERMAP PRTN3 L1CAM LEPR TNFRSF1A FGF23 HEG1 SCARB2 C4BPB ADAM9 FABP2 BMP4 CD55 MCAM SDC1 NPTXR LY75 ADAMTS13 CD300LG NELL1 OPTC CTRB1 SCARF1 CDON ST6GAL1 GPA33 GUCA2A FGFR4 GOLM2 CLEC14A TSPAN1 RBP5 CCN3 LGALS9 CLSTN2 LIPF CD101 MANSC1 CPB1 GIPC2 SEMA4D SELPLG SIGLEC6 AMBP EFNB2 MLN PTPRC ITGB2 INHBB SEZ6L LGALS4 CD46 VSIG10 DSC2 TOP1 CD300A LECT2 PI3 CEACAM20 HRC CD79B SEL1L LAMB1 CRNN TNFSF8 GOT1 SPINT2 TGFBR2 CXADR FAM3B ICAM3 CD163 GALNT7 CHGB PSCA FUT3 NFASC MEGF10 AMY1B PPY LIFR GPNMB HS6ST2 DPT COL6A3 CFB VIT MMP1 HEPACAM2 CALCOCO2 TPK1 CD74 PLA2G15 CCDC80 HAVCR1 CLEC5A MFAP4 DKK3 CPA2 GZMB AKAP12 FRZB SIGLEC10 GCG ADGRE2 ADA2 ALPP EFNA4 NCR1 CD300C CST7 ROBO4 CDH17 CES2 LCP1 GAS6 PDGFRB PRSS22 SMAD5 BMP6 EFEMP1 INSR B4GAT1 AXL RARRES1 ACAN PLXNB2 TCN2 ROBO1 MSR1 FSTL1 CCN4 TG PLXDC2 PAPPA CD59 CPE HEPH TNFRSF11A LRP1 CEACAM21 HAVCR2 EFHD1 DCTPP1 BCAM LGALS1 IL18R1 BST1 ADM GIP SEMA7A TNFRSF6B SLITRK6 SELP IL22RA1 DSG3 NT5E AOC3 CD28 ACE SLAMF8 CBLIF SLIT2 REN LAG3 LAYN HMOX1 LRP11 MAMDC2 IL6ST HYAL1 GDF15 PTN SEMA4C ADAMTS15 TNFRSF4 LDLR FUT5 STAB2 TPSAB1 CPVL ADGRG2 MFAP5 ERBB4 CRIPTO CHGA CD5L CKAP4 CCL14 IL3RA IGFBP6 NECTIN2 FCGR2A TGFB1 MARCO CEACAM1 CTSZ PLAUR TLR4 CCL25 LILRA6 ITGBL1 ULBP2 CTSL KLK14 EGFL7 SLC39A5 ANGPTL2 ELN ATP6AP2 NAGPA CTHRC1 SRPX PGLYRP1 APOC1 PLTP GDNF SCPEP1 CCL3 IL32 IFNAR1 SCARA5 CXCL13 PYY SCGB1A1 KITLG ALPI APOBR ITGA11 CD274 IL6 IL33R FGFR2 PCDH17 COL1A1 NCS1 PSMD1 CHMP1A TNFSF13 SFTPD MEGF9 IDS CA4 DKK4 ITGB6 EPCAM PTX3 ACVRL1 TNFRSF17 DNPEP NME3 DPP10 COCH LCN2 CD8A NOS3 INPP5J LRRC25 SLC51B IGF2R LRPAP1 CD86 TLR1 AMIGO2 NECTIN1 ROR1 LGALS8 IL7R IL2RA SCARF2 FUCA1 LAMP1 CSF1 NTRK3 PRSS53 ACHE EPHB4 WIF1 ENG F3 THY1 FOLR2 NPTX1 LYPD3 PCDH1 GFRA2 NAGK AGRN VCAN VSIR DKKL1 MYOC NHERF2 ENTPD6 KEL B3GNT7 ACY3 IL15RA BTN2A1 GFRA3 KLRB1 ITGB7 CD1C CD200R1 CD80 VAMP5 IGFBP4 ADGRE1 HSPG2 TEK F2R ICAM2 LTA4H AMY1C AHSG BSG UXS1 FGF19 PTPRZ1 FOLR3 CXCL9 AMY2A ADIPOQ HYOU1 TNFRSF13C ASGR1 PDCD1LG2 TFRC CDH5 CNTN4 CDH1 IL17D CD300E SOST PRCP ADGRB3 GRN CEMIP2 PIK3IP1 SPON1 DPP6 SSC5D ADGRG1 TIMP4 LILRA2 MELTF CTSE CA12 SCGN LILRB1 CXCL11 DCN S100A14 PRAP1 STC1
Column: pgen.1011928.s004.xlsx-Sheet1-UKB_PPP_EUR_ensembl_id

Genes (6): RB1 ITM2B CHMP1A MAP3K6 SPATA33 RCBTB2
Column: pgen.1011928.s004.xlsx-Sheet1-eQTLGen_gene_id; pgen.1011928.s004.xlsx-Sheet1-eQTLGen_gene_name

Paper: PMC12677789
